Paper: PMC13752002
Gene lists read by software from the paper's tables and supplementary files (Rummagene). Names were converted to human gene symbols, whatever the organism studied; row order is not kept.

Column: v1.xml-Table_4-ID
Genes (7): BAG6 C6orf47 CLIC1 GPANK1 MSH5 PRB3 WHR1
